Paper: PMC11856964
Source: Rummagene, which extracts columns of genes from supplementary tables. Genes are given as human symbols even where the study used another organism, and not in the table's order.

Column: medi-104-e41613.nxml-Table_1-Role
Genes (14): PECAM1, PCSK7, PROS1, SERPINE1, C4A, CD47, CX3CL1, ICAM3, CCN1, C3, MBTPS1, GAS6, THBS1, SHBG
